Source: Rummagene, which extracts columns of genes from supplementary tables. Genes are given as human symbols even where the study used another organism, and not in the table's order.

Genes (632): ABCA12, ABCA3, ABCA4, ABCB1, ABCC6, ABCD4, ABO, ACHE, ACOX1, ACTA1, ACTB, ADAMTS10, ADAMTS17, ADAMTS2, ADAMTSL2, ADNP, AFF2, AHDC1, AKT1, AKT3, ALDH18A1, ALG1, ALG12, ALG6, ALG9, ALX1, ALX4, ANK1, ANKH, ANKRD11, ANOS1, ANTXR1, ANTXR2, ANXA7, APC, APLF, ARHGAP29, ARHGAP31, ARID1B, ARL6, ARNT, ASNS, ASPH, ASXL1, ASXL3, ATIC, ATL1, ATP6V0A2, ATP7A, ATPAF2, ATR, ATRNL1, ATRX, AUTS2, B3GLCT, B4GALT7, B9D1, BBS1, BBS12, BBS2, BBS4, BBS5, BBS9, BCOR, BEST1, BIVM, BLM, BMP1, BMP2, BMP4, BMPER, BMPR1A, BRAF, BRIP1, BUB1B, C6, CACNA1C, CAMK2G, CANT1, CAPN5, CASK, CASP7, CAV3, CC2D2A, CCBE1, CCM2, CCNK, CCNQ, CD96, CDAN1, CDC6, CDH1, CDH15, CDH3, CDH8, CDIN1, CDON, CEP290, CEP57, CEP89, CERS3, CFDP1, CFTR, CHD2, CHD6, CHD7, CHM, CHRNA1, CHRNA7, CHRND, CHRNE, CHST3, CHSY1, CHUK, CILK1, CLPTM1, CNTNAP2, COG1, COG7, COL11A1, COL11A2, COL17A1, COL1A1, COL1A2, COL26A1, COL2A1, COL6A2, COL7A1, COLEC11, COLQ, COMT, COQ2, CPLANE1, CPT2, CRIPTO, CRISPLD2, CRLF1, CTAG2, CTDP1, CUL7, CYP17A1, CYP19A1, CYP1B1, CYP26B1, D2HGDH, DCHS1, DDR1, DDR2, DDX59, DEAF1, DENND2B, DHCR24, DHCR7, DHODH, DIS3L2, DISC1, DISP1, DKC1, DLG1, DLG2, DLX2, DLX3, DLX5, DLX6, DNM2, DNMT3B, DOCK6, DPAGT1, DPM1, DPM2, DPYD, DPYS, DUSP22, DUSP6, DYNC1H1, DYNC2H1, DYNC2I1, DYNC2I2, DYRK1A, EARS2, EBP, ECE1, ECEL1, EDA2R, EDAR, EDN1, EFEMP2, EFTUD2, EIF4A3, ELP4, EMG1, ENG, EP300, EPCAM, EPG5, EPHA3, EPHA7, EPHX1, ERBB3, ERCC1, ERCC2, ERCC6, ERF, ESCO2, ESR1, EVC, EVC2, EXPH5, EYA1, EZH2, F13A1, FAM111A, FAM111B, FAM20C, FANCA, FANCE, FAT4, FBLN1, FBN1, FERMT1, FGD1, FGF10, FGFR1, FGFR2, FGFR3, FGFRL1, FIG4, FLNA, FLNB, FLRT3, FLVCR2, FMN1, FMR1, FOXE1, FOXF2, FRAS1, FREM1, FREM2, G6PC3, GAA, GABRB3, GAD1, GARIN2, GATA2, GATA3, GBA1, GCK, GDF5, GGH, GH1, GHRHR, GJA1, GJB3, GLE1, GLI2, GLI3, GMPPB, GNAS, GNAT2, GNPAT, GNPTAB, GNRH1, GNRHR, GOSR2, GPC6, GPR143, GPSM2, GRB10, GRHL3, GRIA3, GRIN1, GRIN2A, GRIP1, GTF2IRD1, GUSB, HCN4, HDAC4, HDAC6, HDAC8, HFE, HIC1, HMBS, HMX1, HOXB1, HOXB6, HOXD1, HPGD, HRAS, HS6ST1, HSD17B4, HYAL1, HYLS1, IDS, IDUA, IFT122, IFT140, IFT172, IFT43, IFT80, IGF1R, IHH, IL17RD, IL21, INPP5E, INPPL1, INSR, IQSEC2, IRF6, IRX5, ITCH, ITGB3, JAG1, JAG2, KANSL1, KCNJ11, KCNJ13, KCNJ2, KCNK9, KCNV2, KCTD1, KDM6A, KIF11, KIF22, KIF7, KIFBP, KIRREL3, KISS1, KISS1R, KIT, KL, KLHL41, KLHL7, KRAS, KRIT1, KRT1, KRT14, KRT9, LAMB2, LHX8, LIPH, LMBR1, LMX1B, LNPEP, LRBA, LRP4, LRP8, LRPPRC, LRRC17, LTBP2, LTBP4, LYST, LZTFL1, MALT1, MAP2, MAP2K1, MAP2K2, MAPT, MASP1, MBOAT1, MBTPS2, MCM4, MCPH1, MECP2, MED12, MEGF10, MEGF8, MELK, MEN1, MEOX1, MEOX2, MID1, MIPOL1, MKKS, MKX, MLH1, MMP2, MOGS, MPP7, MSX1, MSX2, MTHFR, MTR, MYH3, MYH8, NALCN, NBAS, NBN, NDN, NDUFAF2, NEBL, NECTIN1, NECTIN4, NEK1, NF1, NFATC2, NFIA, NFKB1, NFKB2, NHS, NIPAL4, NIPBL, NKX3-2, NNT, NOTCH2, NPAS4, NPHS2, NPR2, NR0B1, NRAS, NRXN1, NSD1, NSDHL, NSMF, OCA2, OFD1, ORC1, ORC4, PACS1, PALB2, PAX2, PAX3, PAX7, PAX9, PDE4D, PDGFC, PDGFRA, PDHA1, PEPD, PEX1, PEX10, PEX14, PEX16, PEX19, PEX2, PEX3, PEX5, PEX6, PGAP3, PGM1, PHF21A, PHGDH, PIEZO2, PIGN, PIK3CA, PIK3R1, PIK3R2, PITX1, PKD1, PKD2, PKHD1, PKLR, PLCB4, PLEC, PLOD1, PLOD3, POC1A, POFUT1, POGLUT1, POLE, POLG, POLR1D, POMGNT1, POMT1, POMT2, PPOX, PQBP1, PRDM16, PRICKLE1, PRKAR1A, PROKR2, PRPH2, PRSS12, PTCH1, PTCH2, PTH1R, PTHLH, PUS1, PYCR1, RAB23, RAB28, RAB3GAP1, RAD21, RAF1, RAI1, RAPSN, RBM28, RBPJ, RDH12, RECQL4, RELA, RELN, RIN2, RIPK4, RIT1, ROGDI, ROR2, RPS24, RPS6KA3, RREB1, RYK, RYR1, SALL1, SALL4, SATB2, SCARF2, SCD5, SCLT1, SCN1A, SCN2A, SCRIB, SEC23A, SELENON, SEMA3A, SEMA3E, SERPINC1, SERPINH1, SETBP1, SETD5, SFTPA1, SFTPA2, SFTPB, SFTPC, SH3BP2, SH3PXD2B, SHANK3, SIL1, SIX3, SIX6, SKI, SLC12A6, SLC19A1, SLC1A3, SLC25A1, SLC26A2, SLC2A10, SLCO2A1, SLX4, SMAD2, SMAD3, SMARCA2, SMARCAD1, SMARCB1, SMC1A, SMC3, SMOC1, SNAP29, SNIP1, SNTG1, SOS1, SOX10, SOX3, SOX9, SP8, SPART, SPECC1L, SPRED1, SPRY2, SPRY4, SPTAN1, SRCAP, STAMBP, STAR, STK11, STRA6, STX16, SUCLA2, SUFU, SUOX, SZT2, TALDO1, TBC1D24, TBCE, TBX1, TBX10, TBX15, TCF12, TCF4, TCOF1, TCTN2, TCTN3, TFAP2A, TFR2, TGFA, TGFBR2, TGIF1, THADA, THRB, TINF2, TMCO1, TMEM216, TMEM67, TNNI2, TNNT3, TOR1A, TPM1, TPM3, TRAPPC9, TRIM32, TRIM37, TRPS1, TRPV4, TSC2, TTC21B, TTI2, TUBB2B, TYMS, UBA1, UBE3B, VPS33B, VSX1, WDPCP, WDR11, WDR19, WDR35, WDR62, WNK1, WNT10B, WNT7A, WNT9B, WT1, XPC, YAP1, ZBTB16, ZBTB24, ZC4H2, ZEB2, ZFHX4, ZFP37, ZFP90, ZIC2, ZNF335, ZNF81
Column: srep30457-s2.xls-SCLP_genes_CLP_all_merge_DP10et-Gene
Caption: Supplementary Dataset 1

Genes (786): ABCA12, ABCA3, ABCA4, ABCB1, ABCC6, ABCD4, ABO, ACAN, ACHE, ACOX1, ACTA1, ACTB, ADAMTS10, ADAMTS17, ADAMTS2, ADAMTSL2, ADH1A, ADNP, AFF2, AGPS, AHDC1, AKT1, AKT3, ALDH18A1, ALG1, ALG12, ALG6, ALG9, ALX1, ALX3, ALX4, ANK1, ANKH, ANKRD11, ANOS1, ANTXR1, ANTXR2, APC, ARHGAP29, ARHGAP31, ARHGEF9, ARID1B, ARL6, ARNT, ASNS, ASPH, ASXL1, ASXL3, ATIC, ATL1, ATP6V0A2, ATP7A, ATPAF2, ATR, ATRNL1, ATRX, AUTS2, B3GALT6, B3GAT3, B3GLCT, B4GALT7, B9D1, BANF1, BBS1, BBS12, BBS2, BBS4, BBS5, BBS7, BBS9, BCOR, BEST1, BIVM, BIVM-ERCC5, BLM, BMP1, BMP2, BMP4, BMPER, BMPR1A, BMPR1B, BRAF, BRIP1, BUB1B, C12orf57, C17orf107, C1orf167, C6, CACNA1C, CAMK2G, CANT1, CAPN5, CASK, CASP7, CAV3, CC2D2A, CCBE1, CCM2, CCNQ, CD96, CDAN1, CDC6, CDH1, CDH15, CDH3, CDH8, CDIN1, CDKN1C, CDON, CEP290, CEP57, CEP89, CERS3, CFDP1, CFTR, CHD2, CHD6, CHD7, CHM, CHRNA1, CHRNA7, CHRND, CHRNE, CHRNG, CHST14, CHST3, CHSY1, CHUK, CILK1, CLPTM1, CLPTM1L, CNTNAP2, COG1, COG7, COL11A1, COL11A2, COL17A1, COL1A1, COL1A2, COL26A1, COL2A1, COL6A2, COL7A1, COLEC11, COLQ, COMT, COQ2, CPLANE1, CPT2, CREBBP, CRIPT, CRIPTO, CRISPLD2, CRLF1, CTAG2, CTCF, CTDP1, CUL7, CYP11A1, CYP17A1, CYP19A1, CYP1B1, CYP26B1, CYP26C1, D2HGDH, DAB1, DCHS1, DDR1, DDR2, DDX11, DDX59, DEAF1, DENND2B, DHCR24, DHCR7, DHODH, DIS3L2, DISC1, DISP1, DKC1, DLG1, DLG2, DLX2, DLX3, DLX5, DLX6, DNM2, DNMT3B, DOCK6, DOK7, DPAGT1, DPM1, DPM2, DPYD, DPYS, DUSP22, DUSP6, DYNC1H1, DYNC2H1, DYNC2I1, DYNC2I2, DYRK1A, EARS2, EBP, ECE1, ECEL1, EDA2R, EDAR, EDN1, EFEMP2, EFNB1, EFTUD2, EIF4A3, ELP4, EMG1, EMX2, ENG, EP300, EPCAM, EPG5, EPHA3, EPHA7, EPHX1, ERBB3, ERCC1, ERCC2, ERCC5, ERCC6, ERF, ESCO2, ESR1, EVC, EVC2, EXPH5, EYA1, EZH2, F13A1, F8, FAF1, FAM111A, FAM111B, FAM20C, FANCA, FANCE, FANCI, FAT4, FBLN1, FBN1, FERMT1, FGD1, FGF10, FGF17, FGF8, FGFR1, FGFR2, FGFR3, FGFRL1, FIG4, FLNA, FLNB, FLRT3, FLVCR2, FMN1, FMR1, FOXC1, FOXE1, FOXF1, FOXF2, FOXL2, FOXP2, FRAS1, FREM1, FREM2, G6PC3, GAA, GABRB3, GAD1, GAS1, GATA2, GATA3, GBA1, GCK, GCLC, GDF5, GGH, GH1, GHRHR, GJA1, GJB2, GJB3, GJB4, GK, GLE1, GLI2, GLI3, GMPPB, GNAI3, GNAS, GNAT2, GNPAT, GNPTAB, GNRH1, GNRHR, GOSR2, GPC6, GPR143, GPSM2, GRB10, GREM1, GRHL3, GRIA3, GRIN1, GRIN2A, GRIP1, GSK3B, GTF2IRD1, GUSB, HCN3, HCN4, HDAC4, HDAC6, HDAC8, HFE, HIC1, HIGD1B, HMBS, HMX1, HOXA2, HOXB1, HOXB6, HOXD1, HOXD13, HPGD, HRAS, HS6ST1, HSD17B4, HSPG2, HYAL1, HYI, HYLS1, IDS, IDUA, IFT122, IFT140, IFT172, IFT43, IFT80, IGF1R, IHH, IL11RA, IL17RD, IL1RAPL1, IL21, INPP5E, INPPL1, INSR, IQSEC2, IRF6, IRX5, ITCH, ITGB3, JAG1, JAG2, KANSL1, KAT6B, KCNJ11, KCNJ13, KCNJ2, KCNK9, KCNQ1, KCNV2, KCTD1, KDM6A, KIF11, KIF22, KIF7, KIFBP, KIRREL3, KISS1, KISS1R, KIT, KITLG, KL, KLC3, KLHL41, KLHL7, KLK1, KRAS, KRIT1, KRT1, KRT10, KRT14, KRT5, KRT9, L1CAM, LAMB2, LHX8, LIPH, LMBR1, LMNA, LMX1B, LRBA, LRP4, LRP8, LRPPRC, LTBP2, LTBP4, LYST, LZTFL1, MAB21L2, MAFB, MAK16, MALT1, MAP2, MAP2K1, MAP2K2, MAPT, MASP1, MBD5, MBOAT1, MBTPS2, MC2R, MCM4, MCPH1, MECP2, MED12, MED8, MEF2C, MEGF10, MEGF8, MEIS2, MELK, MEN1, MEOX1, MEOX2, MICAL1, MID1, MINK1, MIPOL1, MKKS, MKS1, MKX, MLH1, MMP2, MOGS, MPP7, MRPS16, MSX1, MSX2, MTHFR, MTR, MUC5B, MYCN, MYH3, MYH8, NAA10, NALCN, NBAS, NBN, NDN, NDUFAF2, NEB, NEBL, NECTIN1, NECTIN4, NEK1, NF1, NFATC2, NFIA, NFIX, NFKB1, NFKB2, NHEJ1, NHS, NIPAL4, NIPBL, NKX3-2, NNT, NOTCH2, NPAS4, NPEPL1, NPHS2, NPR2, NR0B1, NRAS, NRN1, NRXN1, NSD1, NSDHL, NSMF, OCA2, OFD1, ORC1, ORC4, PACS1, PAFAH1B1, PALB2, PAPSS2, PAX1, PAX2, PAX3, PAX6, PAX7, PAX9, PCNT, PCYT1A, PDE4D, PDE6D, PDGFC, PDGFRA, PDHA1, PEPD, PEX1, PEX10, PEX12, PEX13, PEX14, PEX16, PEX19, PEX2, PEX26, PEX3, PEX5, PEX6, PEX7, PGAP2, PGAP3, PGM1, PHF21A, PHF8, PHGDH, PIEZO2, PIGA, PIGL, PIGN, PIK3CA, PIK3R1, PIK3R2, PITX1, PITX2, PKD1, PKD2, PKHD1, PKLR, PLCB4, PLEC, PLOD1, PLOD3, PMM2, POC1A, POFUT1, POGLUT1, POLE, POLG, POLR1D, POLR1G, POMGNT1, POMT1, POMT2, PPOX, PQBP1, PRDM16, PREPL, PRICKLE1, PRKAR1A, PROKR2, PRPH2, PRRX1, PRSS12, PTCH1, PTCH2, PTDSS1, PTEN, PTH1R, PTHLH, PUS1, PYCR1, RAB23, RAB28, RAB3GAP1, RAD21, RAF1, RAI1, RAPSN, RARB, RB1, RBBP8, RBFOX1, RBM28, RBPJ, RDH12, RECQL4, RELA, RELN, RFX3, RIN2, RIPK4, RIT1, ROGDI, ROR2, RPGRIP1L, RPL11, RPL15, RPL36, RPL5, RPS10, RPS10-NUDT3, RPS19, RPS24, RPS26, RPS27A, RPS6KA3, RREB1, RUNX2, RYK, RYR1, SALL1, SALL4, SATB2, SC5D, SCARF2, SCD5, SCLT1, SCN1A, SCN2A, SCRIB, SEC23A, SELENON, SEMA3A, SEMA3E, SERPINC1, SERPINH1, SETBP1, SETD5, SFTPA1, SFTPA2, SFTPB, SFTPC, SH3BP2, SH3PXD2B, SHANK3, SHOX, SIL1, SIX3, SIX6, SKI, SLC12A6, SLC19A1, SLC1A3, SLC25A1, SLC26A2, SLC29A3, SLC2A10, SLC38A8, SLC3A1, SLC6A8, SLC7A9, SLC9A6, SLCO2A1, SLX4, SMAD2, SMAD3, SMAD4, SMARCA2, SMARCAD1, SMARCB1, SMC1A, SMC3, SMOC1, SMS, SNAP29, SNIP1, SNRPN, SNTG1, SOS1, SOX10, SOX3, SOX9, SP8, SPART, SPECC1L, SPINT2, SPRED1, SPRY2, SPRY4, SPTAN1, SRCAP, ST3GAL5, STAC3, STAMBP, STAR, STK11, STRA6, STX16, STXBP1, SUCLA2, SUFU, SUOX, SZT2, TACR3, TALDO1, TBC1D24, TBCE, TBX1, TBX10, TBX15, TBX5, TCF12, TCF4, TCOF1, TCTN2, TCTN3, TFAP2A, TFAP2B, TFDP1, TFR2, TGFA, TGFB1, TGFBR1, TGFBR2, TGIF1, THADA, THRB, TINF2, TMCO1, TMEM216, TMEM67, TMEM80, TNNI2, TNNT3, TOR1A, TP63, TPM1, TPM2, TPM3, TRAF6, TRAPPC9, TRIM32, TRIM37, TRPS1, TRPV4, TSC2, TTC21B, TTI2, TUBB2B, TWIST1, TWIST2, TYMS, UBA1, UBE3B, UFD1, UGT1A8, UROD, USB1, VAX1, VPS33B, VSX1, WASHC5, WDPCP, WDR11, WDR19, WDR35, WDR62, WNK1, WNT10B, WNT4, WNT7A, WNT9B, WT1, WWP2, XPC, YAP1, YPEL1, YWHAE, ZBTB16, ZBTB24, ZC4H2, ZEB2, ZFHX4, ZFP37, ZFP90, ZIC2, ZMPSTE24, ZNF276, ZNF335, ZNF81
Column: srep30457-s2.xls-KGGseq_output-MostImportantFeatureGene
Caption: Supplementary Dataset 1

Genes (133): ABCA12, ABCA4, ABCC6, ABCD4, ADAMTS17, AHDC1, ALG6, ALX1, APC, ASXL1, B3GLCT, BBS2, BBS5, BCOR, C6, CACNA1C, CAV3, CCM2, CDH1, CDH3, CDON, CERS3, CFDP1, CHD6, CHRNA7, CLPTM1, CNTNAP2, COL11A1, COL17A1, COL6A2, COL7A1, COLQ, CPT2, CRISPLD2, CUL7, DEAF1, DLG1, DLG2, DOCK6, DPYD, DYNC1H1, DYNC2H1, DYNC2I2, ENG, EPG5, ERCC2, EVC, EVC2, FBN1, FERMT1, FGF10, FLNB, FMN1, FOXE1, FRAS1, FREM2, GH1, GHRHR, GNPTAB, GOSR2, GPC6, GPSM2, GRIN2A, GRIP1, HCN4, HDAC6, HOXB6, HYAL1, IFT122, IGF1R, IL17RD, INPPL1, ITCH, JAG1, KCNJ2, LMBR1, LNPEP, LRBA, LYST, MAPT, MASP1, MEGF8, MID1, MSX1, MTR, MYH3, MYH8, NBAS, NBN, NHS, NOTCH2, NSMF, PHF21A, PIEZO2, PKHD1, PLEC, PLOD1, PLOD3, POLG, POMGNT1, PTCH1, PTCH2, PTHLH, RREB1, RYR1, SALL4, SCARF2, SCN2A, SEC23A, SEMA3A, SETBP1, SLC2A10, SMARCAD1, SNAP29, SOX3, SPRY4, SRCAP, STAMBP, STX16, SUCLA2, SZT2, TRPS1, TRPV4, TSC2, TUBB2B, WDR11, WDR35, WNT7A, WT1, ZBTB16, ZBTB24, ZFHX4, ZNF81
Column: srep30457-s2.xls-CLP_filtered_27Feb15-Gene
Caption: Supplementary Dataset 1

Genes (139): ABCA12, ABCA4, ABCC6, ABCD4, ADAMTS17, AHDC1, ALDH18A1, ALG6, ALX1, APC, ASXL1, B3GLCT, BBS2, BBS5, BCOR, C6, CACNA1C, CAV3, CCM2, CDH1, CDH3, CDON, CERS3, CFDP1, CHD6, CHRNA7, CLPTM1, CNTNAP2, COL11A1, COL17A1, COL6A2, COL7A1, COLQ, CPT2, CRISPLD2, CUL7, DEAF1, DLG1, DLG2, DOCK6, DPYD, DYNC1H1, DYNC2H1, DYNC2I2, ENG, EPG5, ERCC2, EVC, EVC2, FBLN1, FBN1, FERMT1, FGF10, FLNB, FMN1, FOXE1, FRAS1, FREM2, GH1, GHRHR, GNPTAB, GOSR2, GPC6, GPSM2, GRIN2A, GRIP1, HCN4, HDAC6, HOXB6, HYAL1, IFT122, IGF1R, IL17RD, INPPL1, ITCH, JAG1, KCNJ2, LAMB2, LMBR1, LNPEP, LRBA, LRPPRC, LYST, MAPT, MASP1, MEGF8, MID1, MSX1, MTR, MYH3, MYH8, NBAS, NBN, NFIA, NHS, NOTCH2, NSMF, PHF21A, PIEZO2, PKHD1, PLEC, PLOD1, PLOD3, POLG, POMGNT1, PTCH1, PTCH2, PTHLH, RREB1, RYR1, SALL4, SCARF2, SCN2A, SEC23A, SEMA3A, SETBP1, SLC2A10, SMARCAD1, SNAP29, SOX3, SPRY4, SRCAP, STAMBP, STX16, SUCLA2, SZT2, TALDO1, TRPS1, TRPV4, TSC2, TUBB2B, WDR11, WDR35, WNT7A, WT1, ZBTB16, ZBTB24, ZFHX4, ZNF81
Column: srep30457-s2.xls-Sheet1-Unnamed_4
Caption: Supplementary Dataset 1

Genes (27): ABCA12, AHDC1, CDON, CFDP1, CLPTM1, COL17A1, COL6A2, DEAF1, EVC2, FREM2, GPC6, IGF1R, INPPL1, MASP1, MSX1, MYH3, NBAS, NOTCH2, PTHLH, RYR1, SCN2A, SNAP29, SPRY4, WDR35, WNT7A, WT1, ZBTB24
Column: srep30457.nxml--Gene
Caption: not previously listed in the following databases: dbSNP 13518, 1000 genomes19, the exome variant server**2**  Non-synonymous variants observed in single familiesWDR35PTHLHGPC6INPPL1MYH3AHDC1ABCA12DEAF1WNT7AMSX1CLPTM1IGF1RCFDP1NBASCOL17A1CDONSNAP29NOTCH2MASP1FREM2SPRY4ZBTB24EVC2SCN2ARYR1WT1COL6A2

Paper: PMC4960602
